Paper: PMC8374374
Source: Rummagene, which extracts columns of genes from supplementary tables. Genes are given as human symbols even where the study used another organism, and not in the table's order.

Column: mmc1.docx-0-Page
Genes (9): RPS16, RPS17, RPS24, RPS19, RPS20, RPS25, RPS5, RPS18, RPS23
